Paper: PMC7131892 (part 58 of 222)
Gene lists read by software from the paper's tables and supplementary files (Rummagene). Names were converted to human gene symbols, whatever the organism studied; row order is not kept.

Column: NIHMS1554664-supplement-Sup_DataSet_5.xlsx-GO_MS-Unnamed_80
Caption: top of the list by performing an incremental enrichment analysis (Methods, see Supplementary Data 4–**5**)  Supplementary Data 5 Gene ontologies of brain disorder risk genes based on cMAGMA
Genes (79): ACTL6A, ACTR2, APOBEC1, ARL8B, BAIAP2, BCL2L1, BIK, BRSK1, C1QTNF12, CALR, CD48, CDKN2A, CENPF, CHEK2, CNOT7, CPNE6, CRH, CRY2, CTTN, CXCR4, CYGB, CYP1A1, CYP1B1, CYP4F12, DCTN2, DDX6, DENND1C, DUOX1, DYNLT1, EDNRB, EGR1, ERCC6, EXOSC4, FGF18, FLI1, FLT3LG, FOSL1, GNG2, GRB2, HHEX, IFI16, IFT46, IL13, KATNAL1, KCNN3, KISS1, LRFN1, LYPD6B, MAST2, MME, MRPL42, MYBPH, MYO1F, NR5A2, OR13A1, PAX8, PDCD5, PDGFB, PEX2, PINK1, PLEKHA1, PLN, PPP2R1A, PTPRB, PUF60, SEMA4D, SF3A2, SGK3, SHISA6, SLC19A1, SNX27, SPHK1, SUN2, TAF1L, TFEC, TFIP11, TIAM1, WNT1, XBP1

Column: NIHMS1554664-supplement-Sup_DataSet_5.xlsx-GO_MS-Unnamed_81
Caption: top of the list by performing an incremental enrichment analysis (Methods, see Supplementary Data 4–**5**)  Supplementary Data 5 Gene ontologies of brain disorder risk genes based on cMAGMA
Genes (78): ACO1, ADORA2A, ADSS1, AGRN, ANP32B, AQP1, ARHGEF33, ATF1, BAIAP2, BDNF, BUD31, CALR, CAT, CBL, CCK, CD46, CDCA8, CEBPA, CENPK, CHRNB2, CKAP5, CREB1, CYP1A2, CYP2C9, CYP4X1, ERBB4, FAT2, FBXO7, FGF8, FOSB, FSD1, GATA4, GFRA1, GINS1, GRHL3, HCN3, HHEX, HOXC10, INPPL1, ITPKB, ITPRID2, KIF5B, KLF7, KLHL1, MAPK14, MEFV, MMP1, MMP14, MRPL38, MTX1, NF1, NME2, NME8, NOVA2, NPR1, NPTN, OXTR, PACSIN2, PITPNM2, PNPT1, POLR2A, PON3, PTK2B, RGS16, RIPK2, SLC25A22, SNF8, SNX18, SOX9, STAG1, STYXL1, SWAP70, TAB1, TCF7L2, TIAM2, TSPO, VCAM1, ZC3H12A

Column: NIHMS1554664-supplement-Sup_DataSet_5.xlsx-GO_MS-Unnamed_82
Caption: top of the list by performing an incremental enrichment analysis (Methods, see Supplementary Data 4–**5**)  Supplementary Data 5 Gene ontologies of brain disorder risk genes based on cMAGMA
Genes (76): ACSM1, AKAP5, ALKBH1, AMZ2, ARHGEF38, ATP6V0D1, BAX, CCND1, CDK2, CLIP3, CNGA3, COMMD7, CREB3L1, CYP2C8, CYP4F3, DGKZ, FABP1, FAT4, FEZF2, FOXRED2, GABRA2, GALR2, GJB6, GPR27, HCN4, HSPD1, IKBKB, INS, ITPR2, KCNH1, LCK, LOXL2, MGST3, MIEF1, MLXIP, MRPL53, MYC, NAT10, NFE2, NOP10, NOX4, NPY5R, OVOL2, PDE2A, PITPNM3, PLAGL2, PLPPR3, POLR2I, PPFIBP1, PRICKLE1, PRKAG1, PTPRZ1, QRFP, RAPGEF6, RBM24, RNF112, RPGRIP1L, SALL4, SHROOM3, SIPA1L1, SLC17A8, SLC2A1, SLITRK1, SSNA1, TAB1, TCF21, TH, THY1, TLE4, TNFSF15, TSPO, UBE2B, WNT9B, ZFPM2, ZNF385A, ZRANB3

Column: NIHMS1554664-supplement-Sup_DataSet_5.xlsx-GO_MS-Unnamed_83
Caption: top of the list by performing an incremental enrichment analysis (Methods, see Supplementary Data 4–**5**)  Supplementary Data 5 Gene ontologies of brain disorder risk genes based on cMAGMA
Genes (75): ABAT, ABR, ADAMTS2, ADGRG3, ALDH1A3, ARHGEF25, ASCL1, ASTN1, ATP7B, B4GALNT2, BIRC2, CACTIN, CALR, CASP3, CCM2L, CEP97, CTSG, CYP26C1, DCAF1, EDF1, EPHA10, ERG, FASLG, FBP2, FGFR4, GDF5, GRID2IP, GZMB, HJURP, HOXB13, IL22RA2, INTS5, ITPK1, KCNMB1, KCNN3, KCTD17, KNL1, KRT18, LRRC4, MAP3K5, MICAL1, MRPL23, MYBPC3, MYH14, NCF4, NR1D1, ONECUT2, OSTN, OTOA, PAK1, PALD1, PDE1B, PIK3CA, POU4F2, PTGR2, RAB11A, RBPJL, RORC, RPS12, RYR1, S1PR1, SHANK2, SPG7, STK3, TCP1, TH, TOMM5, TPM1, TRH, TRIP6, TRPC3, VPS11, VPS4B, ZC3HC1, ZNRF2

Column: NIHMS1554664-supplement-Sup_DataSet_5.xlsx-GO_MS-Unnamed_84
Caption: top of the list by performing an incremental enrichment analysis (Methods, see Supplementary Data 4–**5**)  Supplementary Data 5 Gene ontologies of brain disorder risk genes based on cMAGMA
Genes (76): ACOX2, ACVR1C, ADD1, AP4S1, ARNT, AVIL, BRDT, CBL, CDH4, CEBPG, CEP63, CHRNA10, CLDN3, CLIP2, CLU, CREB3L1, CSPP1, CTSD, CYP1A1, DBH, DDHD1, DUOX2, ELAVL4, ESR1, FGF19, GMCL1, GPER1, GRIA4, GRIN2B, HBS1L, HIF1A, HNRNPUL1, HOXB3, ID1, ILKAP, IRF3, ITGB1, ITPKB, KCNIP1, KCNJ2, KCTD8, LCN12, LRP5, MAP3K5, MAP4K1, MIEF2, MRPS17, MYOM3, NDRG4, NF1, NUDT16, P2RY6, PDLIM1, PIWIL1, PPP3CB, PRKCE, RAET1L, ROR1, SCGB1A1, SHANK3, SIX4, SLC12A9, SLC18A3, SLF2, SP1, SRC, STK38, TBC1D24, TCF12, TRERF1, TRIM9, URB2, UTS2B, UVRAG, VPS28, ZFP91

Column: NIHMS1554664-supplement-Sup_DataSet_5.xlsx-GO_MS-Unnamed_85
Caption: top of the list by performing an incremental enrichment analysis (Methods, see Supplementary Data 4–**5**)  Supplementary Data 5 Gene ontologies of brain disorder risk genes based on cMAGMA
Genes (73): ABHD17A, ABL2, ACY1, ANGPT2, ART3, AURKA, BCR, CAMK2D, CASS4, CENPO, CGB5, CHRNG, CHUK, CYP1A2, CYP27B1, CYP2B6, DBN1, DICER1, DNM1, DTX3L, DUSP1, EN1, EPHX1, ERCC2, FGG, GATA3, GLIS2, GNPNAT1, GRHL3, GRIK4, GTF2F2, HIF1A, HOXB1, HTRA1, INPP5K, INS, IRS2, KIF13A, KIF24, LCK, LITAF, MICAL1, MRPL20, MYADM, MYOCD, OPN5, OTULIN, PAK1, PFKFB2, PIN1, PRKCB, PRPF31, PSAP, PSMC6, PTPRK, PTPRO, QKI, ROR1, RP1, RPL5, SALL1, SHOC2, SIX5, SNN, SOD1, SOX4, SOX9, SPACA1, TIMM9, TMEM150A, VAPB, WNT4, YTHDF2

Column: NIHMS1554664-supplement-Sup_DataSet_5.xlsx-GO_MS-Unnamed_86
Caption: top of the list by performing an incremental enrichment analysis (Methods, see Supplementary Data 4–**5**)  Supplementary Data 5 Gene ontologies of brain disorder risk genes based on cMAGMA
Genes (74): APP, ARHGAP25, ASAP3, ASB2, AUTS2, BCL11B, CASP3, CCNL2, CCSER2, CD109, CGB7, CHMP4C, CHUK, CKAP2, CNOT6, CPT1C, CYP2F1, DLG5, DMPK, DNMT3L, DPP3, ERBB4, EZR, FGA, FGF3, FXYD4, GIPC1, GLI1, GNB1L, GRIN2B, GRK4, HIF1A, MAPK7, MED13, MGST3, MRPL33, MSX2, MTARC1, MTHFD1, MTMR4, MTOR, MYO10, NDRG1, NR2C1, NRSN1, NTRK1, PCK1, PLCG1, PLEKHH2, PRMT2, PTPRA, RDX, RFX2, RHOQ, RPL23, RPL24, RPL32, RUNX2, SLC51B, SMAD3, SPRY1, SUGP1, SYCP3, SYN3, SYT17, TAF13, TMEM216, TPM3, TRAK1, UNC13A, VANGL2, VRK1, VTI1B, WFIKKN1

Column: NIHMS1554664-supplement-Sup_DataSet_5.xlsx-GO_MS-Unnamed_87
Caption: top of the list by performing an incremental enrichment analysis (Methods, see Supplementary Data 4–**5**)  Supplementary Data 5 Gene ontologies of brain disorder risk genes based on cMAGMA
Genes (73): ABI1, ACIN1, ADCY1, ADIPOQ, AIRE, ATF4, BUD31, C1QBP, CAMK4, CCNB1IP1, CDK3, CDK5RAP3, CDKN1B, CYP2A13, ENAH, ESPNL, ETFDH, EXOSC6, FBF1, FGB, GPAT2, GPR18, HGSNAT, HIP1R, IGF2R, IQGAP2, KCNA6, KIF23, L3MBTL3, LAMP1, LGMN, LPIN3, LRRN4, MMP9, MRPS6, MTF2, NCEH1, NKX3-1, NMB, OTX2, PEX6, PPP2CA, PSMC1, RAB11A, RASA3, RASL11B, RBM15, RFFL, RPLP0, SCD5, SLC36A2, SLC6A3, SMAD3, SMARCC2, SMC3, SOX4, SOX9, SPTBN1, SS18L1, STXBP5, TBX2, TEK, TEX14, THY1, TLR9, TONSL, TRABD2B, TUBB4A, VRK3, XRCC3, XRN2, ZFAND2B, ZNF580

Column: NIHMS1554664-supplement-Sup_DataSet_5.xlsx-GO_MS-Unnamed_88
Caption: top of the list by performing an incremental enrichment analysis (Methods, see Supplementary Data 4–**5**)  Supplementary Data 5 Gene ontologies of brain disorder risk genes based on cMAGMA
Genes (69): AURKC, C2CD2L, CARM1, CCNA2, CCT8, CDKN1A, CEP55, CEP57, CRK, CSHL1, DPYSL2, DYNC1H1, EGFR, EQTN, FGD5, FOXA2, FOXP2, GINS1, GNG2, GTF3C4, HHEX, HMGCLL1, KCNJ1, KDM2B, KLC3, LRRC14, LSM5, LYPD5, MED31, MMP9, MRNIP, MRPL46, MYH1, MYO10, NCAPH, NETO1, NOG, PIK3CD, PIP5K1C, PPARA, PPP1CC, PPP1R3D, PPP1R9B, PRR7, PSMB5, PXN, PYDC2, RB1, RIPK1, ROBO2, RTN4, SDHD, SLC25A23, SPG11, SPRY1, SRC, SULT1A3, TAGAP, THRA, TWSG1, UQCC1, VASN, VCP, VDR, XRN1, ZBTB1, ZFP36L2, ZFYVE21, ZNF639

Column: NIHMS1554664-supplement-Sup_DataSet_5.xlsx-GO_MS-Unnamed_89
Caption: top of the list by performing an incremental enrichment analysis (Methods, see Supplementary Data 4–**5**)  Supplementary Data 5 Gene ontologies of brain disorder risk genes based on cMAGMA
Genes (66): ABAT, ABCD2, ADAMTS14, ARHGAP42, ATF4, AURKC, AVP, BAHD1, CAMK2G, CDKN1C, CDX2, CGB8, CNR2, DUSP3, DYRK1B, E2F8, FOXH1, GOLGA3, GTF2F1, HHEX, HP1BP3, IFT52, IQGAP2, KCNC3, KCNE4, KIF20B, LY6K, MAP1A, MAPT, MND1, MRPL12, MSH2, MYH3, MYH8, MYOG, NBN, NKX2-2, NLRP7, NTRK1, NUP107, PDE2A, PKLR, PLA2G2E, PRKCE, PRKG1, PSMA6, PTGES2, PTK2B, RPL24, S1PR4, SETX, SFI1, SLA2, SLC48A1, SLC9A1, SMARCD2, SOX4, SPEF1, SPRED1, SRD5A1, STAT1, TAL1, TBX20, THY1, TIAM1, WASF2

Column: NIHMS1554664-supplement-Sup_DataSet_5.xlsx-GO_MS-Unnamed_90
Caption: top of the list by performing an incremental enrichment analysis (Methods, see Supplementary Data 4–**5**)  Supplementary Data 5 Gene ontologies of brain disorder risk genes based on cMAGMA
Genes (66): ADRA1A, AP1G1, ARID2, BTBD8, C1QTNF12, CARMIL2, CASC3, CD28, CEP290, CEP43, CHMP4B, CPQ, CRHBP, CSH2, CST3, CX3CR1, EGFR, EIF2AK4, EXOC6, F2RL3, FRS2, GDF15, GFI1, GIMAP5, HBB, HNRNPU, HOXA7, ICAM1, IMPA1, KAT2A, KCNK13, KIF18A, KRT1, KRT71, LITAF, LRRC4B, LY6E, MAP3K1, MYH3, NCBP2, NDNF, NDUFAF5, NR1D1, NRG1, NRL, PLCB3, PLCL2, PPARD, PPARGC1A, PRKD2, PTGES, REL, REN, RERE, RPL23, SALL4, SHTN1, SLC26A3, SLC6A9, SMARCA4, SPINT1, TBC1D16, TBCB, TCF15, TRPC4AP, TXNDC9

Column: NIHMS1554664-supplement-Sup_DataSet_5.xlsx-GO_MS-Unnamed_91
Caption: top of the list by performing an incremental enrichment analysis (Methods, see Supplementary Data 4–**5**)  Supplementary Data 5 Gene ontologies of brain disorder risk genes based on cMAGMA
Genes (65): ALPL, ATF4, BATF, BLNK, BMP7, C1QTNF9, CACNG2, CNGA3, CRYAB, DCTN1, DHX40, DLD, E2F1, EFNA4, EGFR, EGR2, EIF4G1, ENKUR, ERBB4, FEN1, FRS2, FSD1, FSHB, GK2, GPR65, HAT1, HDLBP, HSD17B12, INO80, INPP4B, ITGA6, ITGB3BP, KCNJ16, KIF18A, KLF16, LGALS9, MAP1LC3A, MAP3K5, MAPK14, MAST1, MAX, MME, MSI2, NCLN, NLRP3, PDLIM4, PDPN, PDS5A, PHF12, PINK1, PLA2G6, POLR2G, PSAP, PSMA7, PTPN1, PTPN22, RGS14, SFRP1, SMARCA4, SYNDIG1, TRPV2, USP8, UTRN, VEGFB, ZC3H12A

Column: NIHMS1554664-supplement-Sup_DataSet_5.xlsx-GO_MS-Unnamed_92
Caption: top of the list by performing an incremental enrichment analysis (Methods, see Supplementary Data 4–**5**)  Supplementary Data 5 Gene ontologies of brain disorder risk genes based on cMAGMA
Genes (65): ACTG2, AIM2, AKR1C4, ALKBH5, AMFR, ANP32E, ATP1B2, BHLHE41, BMP5, C1QBP, CACNA1C, CD200, CORT, CPLX3, CRH, CTNNB1, DGKQ, DLG4, EEA1, ELANE, FBLN5, GGTLC1, GHSR, GLI1, GRM5, HSP90AB1, ID1, ILK, JUND, KCNC1, LPIN1, LYN, MAP1LC3A, MIS18BP1, MRPS31, NF1, NTNG1, PARK7, PAXIP1, PIK3CG, PLK3, POFUT1, POSTN, PPARGC1A, PTPMT1, RAB3D, RALGAPB, RASGEF1B, RFX6, RNF168, RNF24, RPS15, SEMA4D, SERPINB9, SIX1, SLC24A2, SLC35C1, STK3, TAF1L, TCTN1, TOMM7, TRPM4, TTN, VPS39, WNT7A

Column: NIHMS1554664-supplement-Sup_DataSet_5.xlsx-GO_MS-Unnamed_93
Caption: top of the list by performing an incremental enrichment analysis (Methods, see Supplementary Data 4–**5**)  Supplementary Data 5 Gene ontologies of brain disorder risk genes based on cMAGMA
Genes (65): ACP2, AGRP, AKTIP, ANGPT2, ARPC2, ATF4, BATF, BATF3, CCL11, CCND1, CD34, CD46, CDC5L, CDKN2D, CENPE, CEP43, CHRNA10, CKS2, CSNK2A1, CUX1, DBNDD2, DCHS1, DDX5, DHODH, DNAH11, FADS1, FCGR3B, GATAD2B, GLYAT, GM2A, HES5, HNRNPH1, IL7, INS, IRS2, KCNMA1, LCK, MEN1, MIB1, MMP15, NDFIP2, NR1H2, PIN1, PRIMPOL, PRKAG2, PTGER4, PTPN5, RELN, RGS14, RIT2, RPL22, SESN2, SNAP23, SRD5A1, SSH2, STK39, SYT11, TAF4, TFEB, TMOD4, TNFRSF14, TOMM20L, TRPV4, TUBA1B, ZC3H12A

Column: NIHMS1554664-supplement-Sup_DataSet_5.xlsx-GO_MS-Unnamed_94
Caption: top of the list by performing an incremental enrichment analysis (Methods, see Supplementary Data 4–**5**)  Supplementary Data 5 Gene ontologies of brain disorder risk genes based on cMAGMA
Genes (63): A3GALT2, AKR1C2, ALPP, APOE, ARPC2, AXIN1, BIRC2, BMAL1, BMPR1A, CAMK4, CD1D, CENPC, CHD1L, CHRM3, CLIP2, CPT1B, CRHBP, CSNK1E, CSRNP2, CXCL8, DAZL, DNAJA3, DSP, EZR, FOXO1, GH1, GREM1, HEYL, HIP1, INSR, JUND, KCNS2, KIF2C, LUC7L3, MARCHF5, MTOR, MYOD1, NPPA, NRG1, NTPCR, OBSL1, PARP14, PPP1R13L, PRDX1, PTPN13, RASGRP1, RBBP8, RBPJL, ROCK2, S100A10, SAP30L, SAXO6, SDC4, SELENOT, SMG7, SRC, TMPRSS3, UBXN6, USP14, VAC14, VEGFA, VPS37B, ZNF236

Column: NIHMS1554664-supplement-Sup_DataSet_5.xlsx-GO_MS-Unnamed_95
Caption: top of the list by performing an incremental enrichment analysis (Methods, see Supplementary Data 4–**5**)  Supplementary Data 5 Gene ontologies of brain disorder risk genes based on cMAGMA
Genes (61): ACSL1, AGAP5, AHNAK, AIP, ALPG, ANO1, AXIN1, BHLHE40, CASQ1, CD1C, CDKN2A, CNN3, DNM1, DUSP5, E2F8, EFTUD2, EIF4E, EPO, ERCC2, GAPDH, GATM, GSPT1, HAND1, HAND2, HAUS3, HNRNPF, INPPL1, INS, IRS2, KCNJ6, KIT, KLHDC3, LRP4, MON1B, MTOR, NKX3-1, NPHP4, NRGN, OPA1, PDE9A, PPM1H, PRKDC, PYCARD, RAD21, RILP, RNF26, RPA1, RPS25, RPS26, RPS6KB1, SIRT1, SMAD7, SMO, SORBS1, SOX4, SOX5, SPTA1, STAR, TYRO3, UCP2, USP3

Column: NIHMS1554664-supplement-Sup_DataSet_5.xlsx-GO_MS-Unnamed_96
Caption: top of the list by performing an incremental enrichment analysis (Methods, see Supplementary Data 4–**5**)  Supplementary Data 5 Gene ontologies of brain disorder risk genes based on cMAGMA
Genes (61): ACSL1, AKAP6, ALPI, ATP1B2, BMPR2, BTRC, CD3G, CGB1, COL4A2, CPT1B, CYP2U1, DAGLA, DOC2B, DSP, DUSP16, DVL1, EREG, FIBP, FOXF1, FRG1, GABPB1, GGA2, H3-3B, HAUS5, HOOK3, HSD11B2, IQGAP1, IRF1, JAK2, KCNJ15, MAP2K6, MEIS2, MSH2, MTA2, NET1, NLRP6, NSD1, NUP98, OBSCN, PACRG, PCDH12, PIP5K1C, PPA2, PRDX6, PRKAA1, PRNP, RNF125, RUNX1, S100A6, S100B, SELENOS, SET, SHROOM1, SOX15, SPINT2, STARD10, STMN2, TGFB1, TPM3, TRAF2, TSC1

Column: NIHMS1554664-supplement-Sup_DataSet_5.xlsx-GO_MS-Unnamed_97
Caption: top of the list by performing an incremental enrichment analysis (Methods, see Supplementary Data 4–**5**)  Supplementary Data 5 Gene ontologies of brain disorder risk genes based on cMAGMA
Genes (59): AJUBA, APBB1, ARHGAP1, ARHGAP32, BMF, BMP4, BNIP3L, CACNB2, CBR3, CHEK1, CXCR5, DHX15, EIF3A, ESYT2, EXOSC8, FGF3, FGFBP3, FIGNL1, FOXB1, GBX2, GNAI1, GRHL1, HAX1, HRC, IFNG, JAK2, KCNB1, KIF20A, LYN, MAP3K7, MAPK10, MELTF, MIF, MTHFR, N4BP1, NASP, NFKBID, NR0B2, NRP1, PAX8, PCSK9, PDE1C, POU2AF1, PPARGC1B, PPP3CA, PRG3, PRKCB, PTPN2, PTPRS, QRSL1, QTRT1, RAB11A, SEPTIN12, SPTBN4, STC2, TAL1, TDRD1, TWF2, XYLT1

Column: NIHMS1554664-supplement-Sup_DataSet_5.xlsx-GO_MS-Unnamed_98
Caption: top of the list by performing an incremental enrichment analysis (Methods, see Supplementary Data 4–**5**)  Supplementary Data 5 Gene ontologies of brain disorder risk genes based on cMAGMA
Genes (58): A2M, ADRB2, AMHR2, APOLD1, BRAF, CASP9, CCND1, CNTNAP2, CREM, CTSH, CUX1, CYGB, CYP3A4, ENPP6, EPHA7, ESPNL, ETF1, FEM1B, FOSB, GDAP1, HIP1R, HMGA2, HSPA8, ILK, JUND, KATNB1, LIN28A, LRRC38, LZTS2, MED6, MEGF8, MTMR6, MYCN, MYO1A, MYZAP, NRP1, OGG1, PEF1, POLR2L, PPARA, PPL, PRXL2B, PSMD7, PSMD9, PYDC1, RNGTT, RPGRIP1L, SLC10A5, SMAD3, SMO, STX1B, SYNJ2BP, TGFB1, TRPM4, TTN, WNT5A, XRCC3, ZBTB7B

Column: NIHMS1554664-supplement-Sup_DataSet_5.xlsx-GO_MS-Unnamed_99
Caption: top of the list by performing an incremental enrichment analysis (Methods, see Supplementary Data 4–**5**)  Supplementary Data 5 Gene ontologies of brain disorder risk genes based on cMAGMA
Genes (56): AXIN1, CACNG7, CBR1, CCL11, CDH15, CDK7, CENPU, CEP70, CHAF1A, CHRNA7, CHRNB2, CORO6, CTNNAL1, CTNNB1, CYP3A7, DCPS, DIAPH1, DMTN, EHD4, ELK3, ETS1, EYA1, EYA4, FAIM2, FAM20C, FOLR2, GBA1, GTF2H1, HES1, IQGAP2, JTB, KCNT2, KRAS, MAPK1, MISP, MRPL4, NR1D1, PHKG2, PKHD1, PPP2CB, RAF1, RHOG, SHANK2, SRC, SRPK1, SSH2, STX8, TAF4, TARDBP, TH, TOMM6, TRIM21, TUBD1, TUBGCP3, WNT10A, ZNF281

Column: NIHMS1554664-supplement-Sup_DataSet_5.xlsx-GO_MS-Unnamed_100
Caption: top of the list by performing an incremental enrichment analysis (Methods, see Supplementary Data 4–**5**)  Supplementary Data 5 Gene ontologies of brain disorder risk genes based on cMAGMA
Genes (55): ANTXR1, APC2, BDH1, BNIP3L, CAMK2N1, CCNH, CDC37, CDK5RAP3, CDKN1B, CDKN2A, CHID1, CHMP6, CNOT2, COMP, DPEP2, EPCAM, FCRL3, FIG4, FLOT2, FOSL1, FRZB, G6PC3, GRB2, HDGFL2, INPP5B, IRF3, KCNJ9, MAPK1, MEN1, NBN, NDFIP1, OCA2, PCID2, PCNT, PICK1, PLVAP, PPP1CA, PRKAA1, PRNP, PRPF19, RIC8A, SCCPDH, SDC1, SELENON, SEMA4F, SIRT1, SLC2A4, STC1, SUV39H2, TBX3, TENT4B, TGFBRAP1, TRIM28, UBA52, USP10

Column: NIHMS1554664-supplement-Sup_DataSet_5.xlsx-GO_MS-Unnamed_101
Caption: top of the list by performing an incremental enrichment analysis (Methods, see Supplementary Data 4–**5**)  Supplementary Data 5 Gene ontologies of brain disorder risk genes based on cMAGMA
Genes (56): ACOX1, AKR7A3, ARFGEF3, ARL8A, BCL11B, BECN1, C19orf12, CA4, CATSPERG, CCDC88A, CCT3, CENPH, CHRND, CMKLR1, CPT1B, DDB2, DHCR24, EGR3, EHF, EIF2S1, FBXO31, FBXO7, FKBP8, FOXC2, GAK, GRIN1, GTF2H3, H3-4, IKZF3, IMPA2, ING4, KRAS, MSX1, MYO7B, NAPA, NDUFS4, NKX2-1, NUP98, PAK1, PCMT1, PCYT1A, PGAM5, PLEKHG5, PPARG, RHOV, RPL21, SERPINF1, SFRP1, SH3BP1, SHARPIN, SLAIN2, SLC34A1, SLC8A1, SLC9C2, SNX18, TIMM44

Column: NIHMS1554664-supplement-Sup_DataSet_5.xlsx-GO_MS-Unnamed_102
Caption: top of the list by performing an incremental enrichment analysis (Methods, see Supplementary Data 4–**5**)  Supplementary Data 5 Gene ontologies of brain disorder risk genes based on cMAGMA
Genes (55): ABAT, ALDOA, ALOX15, AP1B1, ASH1L, BCL2L2-PABPN1, BHLHE40, BRMS1, CACYBP, CDH5, CDK7, CORO1B, DLGAP5, E2F5, EIF5A, ELMOD2, ERCC5, GGT1, GRB2, GRWD1, GSK3A, HCN1, IMMT, KBTBD8, LRIT3, LRRC52, MAPKAPK2, MEN1, MYC, NANOG, NT5C3B, PCDH8, PDCD5, PHACTR2, POLR3D, PRKAB1, PRPF40B, PSCA, PTPN13, RALB, RIC8A, RPL5, S100A12, SACM1L, SKIL, SMARCA4, SMARCA5, STK3, STUB1, TIPE2, TMPO, TRAK1, TRIOBP, TRPV4, VPS18

Column: NIHMS1554664-supplement-Sup_DataSet_5.xlsx-GO_MS-Unnamed_103
Caption: top of the list by performing an incremental enrichment analysis (Methods, see Supplementary Data 4–**5**)  Supplementary Data 5 Gene ontologies of brain disorder risk genes based on cMAGMA
Genes (54): ABHD17C, AP3M1, ARHGAP45, ARHGEF2, ATF4, BMAL1, CARF, CENPC, CFAP221, CFL1, CTLA4, DDIT3, DLG4, DNASE2, DUSP22, EOMES, ERCC2, EXOSC9, F2, FLOT2, GJB2, HSP90B1, HSPA2, ING2, INO80C, KCND2, KCNF1, KDM5B, LDHA, LY6D, MAGOHB, MAPK14, MAPKAPK2, MEIS2, MTPN, NCOA7, NEFH, NOG, ORC3, PACSIN2, PCDH15, PI4KA, PLA2G3, PLPP2, SAXO6, SDCBP, SETD2, SLC30A4, TH, TIMM50, TRIM25, UBE2I, VHL, WASHC5

Column: NIHMS1554664-supplement-Sup_DataSet_5.xlsx-GO_MS-Unnamed_104
Caption: top of the list by performing an incremental enrichment analysis (Methods, see Supplementary Data 4–**5**)  Supplementary Data 5 Gene ontologies of brain disorder risk genes based on cMAGMA
Genes (54): AGO2, ARID1A, BAG2, BBC3, CAMKV, CAV3, CCL13, CCSAP, CDC73, CHD1, CTNNBIP1, CYP2C19, DDB2, ETV6, FOXP2, GAD2, GJB2, GPD1, GPR12, GSC, HDAC3, HEY2, HJV, HNF1A, HOXA5, HPGDS, HPN, INCENP, KCNJ3, KCNK4, KRAS, PATZ1, PIN1, PPARD, PPP2CA, PRKN, PTPRF, RAPH1, RGS2, RPL3, SCRIB, SEPTIN7, SOX17, SRSF9, STK38, SYNE3, TAB1, TBX1, THBS1, TLE6, USP31, ZC3H12A, ZDHHC2, ZFP36L1

Column: NIHMS1554664-supplement-Sup_DataSet_5.xlsx-GO_MS-Unnamed_105
Caption: top of the list by performing an incremental enrichment analysis (Methods, see Supplementary Data 4–**5**)  Supplementary Data 5 Gene ontologies of brain disorder risk genes based on cMAGMA
Genes (54): ABI1, ACSM1, ADCY1, ADIPOQ, ATP1A1, BDH2, BFAR, CASP3, CCNH, CILK1, CKB, COBL, CSPG4, DMAC2, ERCC5, FASTKD3, FLRT2, GFRA2, GIPC1, GNAI2, GSK3A, HGS, HIF1A, HNRNPU, KIF20A, KIF21B, LAPTM4B, LRP4, MED6, MLLT3, MYO1D, MYOD1, NOG, NPM2, P2RY12, PARP10, PICK1, PLCB1, PPARA, PRUNE1, RAB11FIP5, RET, RGS7, SMAD6, SRSF3, STK11, TCF12, TGFB1, TPPP3, TPT1, TUBGCP6, XPA, ZFYVE21, ZNF451

Column: NIHMS1554664-supplement-Sup_DataSet_5.xlsx-GO_MS-Unnamed_106
Caption: top of the list by performing an incremental enrichment analysis (Methods, see Supplementary Data 4–**5**)  Supplementary Data 5 Gene ontologies of brain disorder risk genes based on cMAGMA
Genes (54): ADAP2, ANKFY1, ANP32B, ARL6, CCNC, CCT2, CDK5R1, CDK7, CNOT1, DMC1, DSG1, E2F8, EMILIN1, FAIM2, FAM89B, FHL5, FLCN, FOXS1, GABBR2, GALR2, GHRHR, GJA10, GLUL, GRIK3, HPGD, KIF17, LIF, LMO1, MACIR, MEGF8, MIS18A, MTPN, MYH14, NDRG1, PHKG1, PPP1R7, PROCR, PTAFR, PTPN7, RAB3B, RBM24, RNF40, RYR1, SOCS3, SP3, SPTBN4, SRSF5, SWAP70, TCF21, TSHR, UGT1A6, VAPB, ZFHX3, ZFP36L1

Column: NIHMS1554664-supplement-Sup_DataSet_5.xlsx-GO_MS-Unnamed_107
Caption: top of the list by performing an incremental enrichment analysis (Methods, see Supplementary Data 4–**5**)  Supplementary Data 5 Gene ontologies of brain disorder risk genes based on cMAGMA
Genes (54): ADGRG3, APLNR, ARRB1, CAV1, CCDC181, CCND3, CCNH, CCT7, CDC37, DNAH1, DUSP11, EFNA1, ELL, ELOVL7, EZH2, FERMT1, FGF3, FLII, FOXO3, GREM1, GRIK2, GRIN2A, HUS1, ILK, INO80, KCNA2, KHDRBS2, LAMP1, LPO, LRRFIP1, MED23, MITD1, MSTN, MYC, MYOCD, NOS3, NPLOC4, NRL, NTF3, P2RY1, PADI4, PLEK, PRKCB, RELA, RPL23, SBF1, SMPD2, SNX16, SRC, TAOK1, TELO2, TRA2B, UBE2W, WT1

Column: NIHMS1554664-supplement-Sup_DataSet_5.xlsx-GO_MS-Unnamed_108
Caption: top of the list by performing an incremental enrichment analysis (Methods, see Supplementary Data 4–**5**)  Supplementary Data 5 Gene ontologies of brain disorder risk genes based on cMAGMA
Genes (52): ACSL6, ACVRL1, AGR2, AHNAK, ALKBH4, ANKRD27, APC2, ATAD1, C1QTNF12, CDC25B, CLN3, CNN3, CNTN2, DDIT4, DNAJC6, DPP4, EDNRB, ERCC5, ETV2, FAT4, FGD6, FOXK2, GATA4, GEM, GMNN, GTF2F2, HCK, HCN1, HNRNPR, IGSF22, KLF16, MAU2, MDM2, MRPL32, NOC3L, NPHS1, NUDT21, PHOSPHO2, PKD2, POLR1E, PRP4K, RAB3A, RASA3, RBFOX3, SMAD3, TAF6L, TANK, TRAIP, TTLL1, UBR5, UMOD, WNT10B

Column: NIHMS1554664-supplement-Sup_DataSet_5.xlsx-GO_MS-Unnamed_109
Caption: top of the list by performing an incremental enrichment analysis (Methods, see Supplementary Data 4–**5**)  Supplementary Data 5 Gene ontologies of brain disorder risk genes based on cMAGMA
Genes (54): AGO3, ANGPT4, ARAP1, ARMC7, BARHL2, CD3D, CDC16, CHRNA1, CLIP3, CLK4, COG3, CTDSPL, CTNNA3, CTSV, DAGLB, DNAH6, DRD1, ETS1, FAT4, FKBP8, FOS, GLI3, GP2, GSK3A, GSTA4, IK, JAG1, JUND, KASH5, KCNK5, KNL1, LEMD3, LRRK2, LTBP3, MYC, PML, PPP2CB, PTCH1, RACGAP1, RBBP4, RIPK1, SCRIB, SETX, SMG7, SOCS3, SPP1, SRC, SRR, STMN1, TBX18, TRPV6, UBA52, VMA22, YY1

Column: NIHMS1554664-supplement-Sup_DataSet_5.xlsx-GO_MS-Unnamed_110
Caption: top of the list by performing an incremental enrichment analysis (Methods, see Supplementary Data 4–**5**)  Supplementary Data 5 Gene ontologies of brain disorder risk genes based on cMAGMA
Genes (53): ADSS1, AQP1, ARB2A, ARRB1, ARRB2, AXL, BCR, CCNB1IP1, CCT4, CD52, CDK4, CEP44, CEP85, COL13A1, CTNNA3, DERL1, EIF2B2, EIF4H, ENOPH1, FABP5, FFAR4, FURIN, GRK7, GTF2B, HAND1, HOXA1, JUNB, KCNV1, KIF14, MAPRE1, MYSM1, NAT1, NR1H2, NT5C1A, PCID2, PIK3R4, PLIN3, PMPCB, PNOC, PPP2R1B, PRKAR1B, RBPJ, RORC, RRAD, SGTA, SH3GL2, SLC31A2, SMAD7, SULF2, TNFRSF4, VASP, WNT4, ZNF683

Column: NIHMS1554664-supplement-Sup_DataSet_5.xlsx-GO_MS-Unnamed_111
Caption: top of the list by performing an incremental enrichment analysis (Methods, see Supplementary Data 4–**5**)  Supplementary Data 5 Gene ontologies of brain disorder risk genes based on cMAGMA
Genes (54): APBA1, ARHGAP25, ARHGEF7, ARNT2, BCR, BRDT, CAMSAP2, CAV2, CD14, CDK5RAP1, CHMP2A, CHMP4C, CHP1, CLN3, CX3CR1, DNAJB6, DVL1, EGLN2, FSCN2, FZR1, GBX2, HOXB7, IGF2R, IQGAP1, KCNC2, LY6D, MINK1, MMP24, MYO1A, NEK11, NFIB, NUP214, P2RY6, PLPPR5, PSPH, RARA, RDH10, REC8, RMDN2, SEMA4D, SHTN1, SLC31A1, SLC37A4, SMARCAD1, SPRED2, SUB1, SYK, TAF5L, TRPC3, USP3, USP4, WDR91, ZFHX3, ZNF354B

Column: NIHMS1554664-supplement-Sup_DataSet_5.xlsx-GO_MS-Unnamed_112
Caption: top of the list by performing an incremental enrichment analysis (Methods, see Supplementary Data 4–**5**)  Supplementary Data 5 Gene ontologies of brain disorder risk genes based on cMAGMA
Genes (52): AGRN, ARHGEF2, ATP6V0A4, BRCA2, CACNG8, CCDC88B, CENPO, CES3, CHMP1A, CYP2C19, E2F1, ESPN, FZD9, GATA4, GBF1, GEM, HOXA3, KCNIP3, KCNJ4, KTN1, LHX4, MAPK3, MAPKAPK3, METTL16, MYC, MYOCD, NCBP2, NDRG3, NOP53, NPC1, NR6A1, PARVB, PKHD1, PLPPR1, PLPPR4, PPARA, PPARG, PTEN, RPL11, SGIP1, SH3GL2, SMURF1, SNTB2, SPTA1, SSBP1, STAT3, TACR3, THBS1, TNRC18, TRIM71, USP7, VPS72

Column: NIHMS1554664-supplement-Sup_DataSet_5.xlsx-GO_MS-Unnamed_113
Caption: top of the list by performing an incremental enrichment analysis (Methods, see Supplementary Data 4–**5**)  Supplementary Data 5 Gene ontologies of brain disorder risk genes based on cMAGMA
Genes (52): ANXA7, APP, ARF6, ARRB2, BSG, CAMK2G, CAV1, CCK, CENPE, CES2, CHCHD2, CRIPTO, DKK1, DNAL1, DVL1, EPS15L1, EVL, GSK3A, HACD1, HDAC2, HSPD1, IL7R, INPPL1, KCNH1, KCNV2, KHK, KIF18A, KIF21B, LFNG, MAP6, MITF, NACC2, NDRG1, NEK4, NF1, NR5A1, P2RY1, PABPC1L, PBRM1, PLEKHG4, POLG, PSMC3IP, RAB12, RCAN3, SACK1D, SF3B6, SHTN1, SYCE1, TFCP2L1, WBP2, ZEB2, ZFP36

Column: NIHMS1554664-supplement-Sup_DataSet_5.xlsx-GO_MS-Unnamed_114
Caption: top of the list by performing an incremental enrichment analysis (Methods, see Supplementary Data 4–**5**)  Supplementary Data 5 Gene ontologies of brain disorder risk genes based on cMAGMA
Genes (51): ABRAXAS2, ACVR1, AGXT, AVPR1A, BMAL1, CAV1, CBLC, CHCHD3, CNIH3, CNR2, CRIPT, DNAJC3, DPP4, DUSP15, FOXF2, GABARAP, GAP43, GATA3, GHSR, GM2A, H1-0, HOXA5, IL12A, KCNG4, KIF17, KPNB1, LEPROT, LIN7B, MACF1, NUDT5, POU4F2, PPP1R8, PPP3CA, PRND, PRTN3, RPL36, SF3B1, SLC40A1, SMYD1, SNCA, SNX8, STAT5B, SYCP3, SYNPO2L, TAPT1, TCFL5, TMEM201, TNFRSF11A, TOP2A, XCL1, ZNF431

Column: NIHMS1554664-supplement-Sup_DataSet_5.xlsx-GO_MS-Unnamed_115
Caption: top of the list by performing an incremental enrichment analysis (Methods, see Supplementary Data 4–**5**)  Supplementary Data 5 Gene ontologies of brain disorder risk genes based on cMAGMA
Genes (50): ANK2, ANXA4, APOD, APP, ARHGEF7, ATF2, CCDC181, CDC25B, CDK5RAP3, CENPN, CGN, COA1, CXCL12, ENTR1, FIGNL1, FKBP15, FLI1, GPX4, GRIN1, HOXA6, HSPH1, HTT, IL13, ILK, KCNAB1, LSM7, MBD2, MYBPC1, NCOR2, PAICS, PARVA, PDE3A, PDX1, PPP4C, PRKAG3, PRNP, RGPD4, RPS16, SFPQ, SLC6A3, SMARCC2, SNTB1, SP7, TAF8, TMEM106B, TNFSF10, TRPC3, USP42, VPS16, ZNF804A

Column: NIHMS1554664-supplement-Sup_DataSet_5.xlsx-GO_MS-Unnamed_116
Caption: top of the list by performing an incremental enrichment analysis (Methods, see Supplementary Data 4–**5**)  Supplementary Data 5 Gene ontologies of brain disorder risk genes based on cMAGMA
Genes (51): ACVR2A, AKT1, AP4M1, ARHGEF12, ARPP21, BCL10, BCL9, BHLHE40, BMERB1, CDC42EP1, CENPV, CFL1, CTNND1, CYP2S1, DLX1, DNM1, E2F1, EVX1, GALNTL5, GLRA3, GPR183, GTF2B, HHEX, KCNK9, KIF18A, LSM4, MYO6, NEGR1, NQO1, NTRK1, PARD6A, PASK, PCBP2, PELI1, PIK3R1, PLEKHA1, POLG, PPP6C, PSMA2, PTPRO, RB1, RELA, RPS19, SLC39A8, SMARCD2, SNCG, SRSF11, STMN1, TCF4, VPS4A, ZFYVE19

Column: NIHMS1554664-supplement-Sup_DataSet_5.xlsx-GO_MS-Unnamed_117
Caption: top of the list by performing an incremental enrichment analysis (Methods, see Supplementary Data 4–**5**)  Supplementary Data 5 Gene ontologies of brain disorder risk genes based on cMAGMA
Genes (51): A2M, AXIN1, C12orf76, CCT6A, CDKN2B, CEBPG, COBL, CTNNB1, CUL4A, CYTH2, DAB1, ELANE, EXOSC2, GABRA6, GGT6, GREM1, HES5, HSP90B1, IFT81, INHBA, INPP1, INTS7, IQCB1, KCNAB3, LBX1, MALT1, MAPK8, MEIS2, MTOR, NEK2, PFKL, PLCZ1, PPP1R9B, PPP3CB, PPP4R4, PRPF3, PRRX1, PRSS27, PSEN2, RNF103-CHMP3, SEC61B, SLC8A1, SNX2, SNX9, STK25, SVIL, TBC1D9B, TEX15, TYRP1, WFDC2, WWP2

Column: NIHMS1554664-supplement-Sup_DataSet_5.xlsx-GO_MS-Unnamed_118
Caption: top of the list by performing an incremental enrichment analysis (Methods, see Supplementary Data 4–**5**)  Supplementary Data 5 Gene ontologies of brain disorder risk genes based on cMAGMA
Genes (51): ABCA2, ASCC1, B9D2, BATF, BMPR1A, CAV2, CCNB1, CELF4, CHEK2, CHUK, CNGB3, COL6A2, CSK, FKBP1B, FOXC2, G6PC2, GABRB2, GLIPR1L1, GOLGA7, GPATCH3, GPR65, GRHL1, GTF2A2, INO80E, INTS3, IQCF1, KIF14, MALL, MMP19, MRPL27, MYO5A, NCOA6, NTRK1, P2RY2, PAK4, PARD3, PARK7, PCDHGA3, PDXP, PJA2, PLA2G4F, PLK1, PLK3, PLOD3, PRKD3, PTBP2, RASGRP1, RPL27, SMAD3, TWNK, UBE2R2

Column: NIHMS1554664-supplement-Sup_DataSet_5.xlsx-GO_MS-Unnamed_119
Caption: top of the list by performing an incremental enrichment analysis (Methods, see Supplementary Data 4–**5**)  Supplementary Data 5 Gene ontologies of brain disorder risk genes based on cMAGMA
Genes (51): AAK1, ABHD17B, ASCL1, BACH1, CAMSAP2, CAV1, CDCA8, CDKN2A, CENPX, CHMP4A, CNOT7, CTIF, DNAJB1, DUSP1, DVL1, ERBB4, FASN, FBXW7, FGF8, FNDC3A, FOSL1, FOXO6, GLRA1, HDAC1, HSF1, INHA, KCNS3, MARCKSL1, MEOX2, MYCN, MYH6, NME2, NPHP1, PHB2, PITRM1, PRDX6, PRMT6, PTPRK, RAB5A, RAB8A, SERPINF2, SEZ6L2, SIPA1, SLC24A4, SLC2A5, SP3, TAF4B, TNFRSF10C, TRIP4, VAPB, ZEB1

Column: NIHMS1554664-supplement-Sup_DataSet_5.xlsx-GO_MS-Unnamed_120
Caption: top of the list by performing an incremental enrichment analysis (Methods, see Supplementary Data 4–**5**)  Supplementary Data 5 Gene ontologies of brain disorder risk genes based on cMAGMA
Genes (50): A1CF, ADCYAP1, ANK2, BAIAP2, CC2D1A, CCDC88B, CEP152, CR1, DNAH7, DUSP15, DUSP4, ELOVL6, ERG, ERLIN1, ESPL1, ETS1, FSHR, GATA2, HSPB1, KATNAL1, KCNMB3, KDM5B, LIG4, LRRTM2, MPC2, MPLKIP, MYO1C, PPARGC1A, PTGIS, PTPRR, RAB11FIP2, RARRES2, RGMB, RHBDD1, RPS15A, SHANK3, SMYD3, SPHK1, SYF2, TAX1BP3, TBCC, TCF12, TFAM, TLR9, TNNI3K, TOP1, TP53, TWF2, TYMS, ZMIZ1
